Paper: PMC7423155
Gene lists read by software from the paper's tables and supplementary files (Rummagene). Names were converted to human gene symbols, whatever the organism studied; row order is not kept.

Column: pgen.1008923.s012.xlsx-Fig_2B-HEK_Parental; pgen.1008923.s012.xlsx-Fig_2B-RCC1L-V1; pgen.1008923.s012.xlsx-Fig_2B-RCC1L-V2; pgen.1008923.s012.xlsx-Fig_2B-RCC1L-V3
Caption: 0.05, **P < 0.01, ***P < 0.001 with colours to match the sample. See **S2 Table**  Quantitative data of Fig 2.(XLSX)  Click here for additional data file
Genes (5): DAP3, MT-CO1, MT-CO2, RPL12, UQCRC2

Column: pgen.1008923.s013.xlsx-Fig_5B-Unnamed_1
Caption: Input (I) and flow through (FT) 3%, washes (W1-5-10) and elution (E) 8%. See **S3 Table**  Quantitative data of Fig 5.(XLSX)  Click here for additional data file
Genes (10): DAP3, ERAL1, GTPBP10, MTG1, MTG2, RPL3, RPS11, RPUSD3, RPUSD4, TRUB2
